Paper: PMC7363771
Source: Rummagene, which extracts columns of genes from supplementary tables. Genes are given as human symbols even where the study used another organism, and not in the table's order.

Column: fcell-08-00538.nxml--Gene
Caption: patient as described in the methods. Details on the 19 genes are presented in **Table 2**  P-value and regression coefficient of 19 ferroptosis-related genesSAT1ATP5G3HSPB1FANCD2HMGCRCBSGCLCGCLMCD44ALOX12BALOX5APCISD1NFE2L2EMC2ALOX5DPP4AKR1C2LPCAT3NCOA4
Genes (19): AKR1C2, ALOX12B, ALOX5, ALOX5AP, ATP5MC3, CBS, CD44, CISD1, DPP4, EMC2, FANCD2, GCLC, GCLM, HMGCR, HSPB1, LPCAT3, NCOA4, NFE2L2, SAT1

Column: Table_1.xlsx-Table_S1-CGGA_gene_list
Caption: 0.6, p < 0.05, and REMBRANDT (Pearson R > 0.6, p < 0.05) datasets (**Supplementary Table S1**)  Click here for additional data file
Genes (353): ABCD1, ABHD15, ABRACL, ACTB, ACTN1, ACTN4, ADAM12, ADPRH, AGPAT2, ANXA1, ANXA2, ANXA5, AP5Z1, APOBEC3C, APOBEC3F, APOBEC3G, APOBR, ARF6, ARHGAP18, ARHGDIB, ARID5A, ARPC1B, ARSJ, ATF5, B3GNT5, B4GALT1, BACE2, BAK1, BCL10, BCL3, BRI3, C1R, C1RL, C1orf162, C1orf54, C5AR1, CABP4, CALR, CAPZA1, CARD16, CASP4, CASP8, CAVIN1, CCDC9, CD151, CD276, CD300A, CD300C, CD58, CD93, CDR2, CEBPD, CFI, CFLAR, CHPF2, CHSY1, CIDEB, CKAP4, CLCF1, CLEC5A, CLIC1, CMTM6, CNPY4, COLGALT1, COTL1, CSTA, CTBS, CTSC, CTSZ, CYTIP, DAP, DDB2, DDOST, DERL2, DNAJB1, DNAJB11, DNAJC22, DOK3, DPP9, DPYD, E2F4, EFEMP2, EHBP1L1, EHD2, EIF3I, EIF4E2, EIF4G2, EMP1, EMP3, EPS15L1, ERP44, ETHE1, ETV6, EVA1B, F11R, FAM114A1, FAM174C, FAM20C, FCER1G, FCHSD1, FERMT3, FHL3, FHOD1, FKBP10, FLNA, FLOT1, FOSL2, FSTL1, FUCA2, GALM, GALNS, GALNT2, GLA, GMFG, GNB2, GNG5, GNL2, GNS, GPR3, GPR65, GPR84, GPX8, GRN, GRWD1, GSAP, GTF2E2, GUSB, H2BC12, HDAC1, HDAC3, HEBP2, HEXB, HK3, HLA-B, HLX, HSD3B7, HSP90B1, HSPB1, ICAM3, ICMT, IFI30, IFITM3, IFNGR2, IGFBP2, IGFBP7, IKBIP, IL10RB, IL13RA1, IQGAP1, ISG20, ITGA5, ITPKC, JUN, KDELR1, KHNYN, LAMB2, LAMC1, LAPTM5, LATS2, LCP2, LGALS1, LGALS3BP, LHFPL2, LIMK2, LMAN2, LOXL2, LOXL3, LSM10, LSP1, LY96, LYPLA2, MAN1C1, MANF, MAP2K3, MAP3K6, MBD2, MCUB, METRNL, MFSD12, MICALL2, MLKL, MMP14, MOB3A, MRM2, MRPL17, MRPS15, MSN, MSR1, MUL1, MYDGF, MYH9, MYL12A, MYL6, MYO1F, MYO1G, NAMPT, NBEAL2, NCF1, NDUFV3, NECTIN2, NIBAN1, NMI, NNMT, NOD1, NPC2, NRBP1, NTAN1, NUCB1, NUDT19, ORMDL2, OSMR, OST4, P4HB, PDCD1LG2, PDIA3, PDIA4, PDIA5, PFN1, PGAP6, PHETA2, PLAUR, PLEK2, PLEKHA4, PLK3, PLOD1, PLOD2, PLOD3, PLP2, PLSCR1, PLXND1, PMM2, PNKP, POLR2L, PPCS, PPIB, PPIC, PPP1R15A, PRDX4, PRICKLE3, PROCR, PRSS23, PSMC2, PSMD9, PYGL, RAB32, RAB8A, RAC2, RAP2B, RARS1, RBMS1, REEP4, RELB, RER1, REXO2, RHOC, RILPL2, RIPK1, RNASE2, RNF135, RNF149, RNPEP, RPN1, RRAS, S100A10, S100A11, S100A4, SAT1, SDF4, SEC24D, SEC61A1, SERPING1, SERPINH1, SERTAD1, SH2B3, SH3BGRL3, SHKBP1, SHQ1, SIGLEC9, SLC11A1, SLC12A7, SLC25A37, SLC25A43, SLC2A10, SLC66A3, SMIM3, SMS, SNAI1, SOCS3, SP100, SP140L, SPAG4, SSR3, ST8SIA4, STAT5A, STBD1, STC1, SYDE1, SYNPO, TAGLN2, TBL2, TCIRG1, TEAD3, TGFB1, TGFBI, TGIF1, THBD, TLR2, TMBIM1, TMCO4, TMED9, TMEM109, TMEM154, TMEM234, TMEM248, TMEM255B, TMEM35B, TMEM43, TMEM50A, TMOD3, TMSB4X, TNFAIP6, TNFRSF12A, TNFRSF14, TNFRSF1A, TOR4A, TP53I13, TPM4, TRADD, TRAM1, TRIM38, TRIP10, TRIP6, TRPV2, TSLIG1, TTC38, TUBA1C, TUBB6, TWF2, TXLNA, TXNDC12, TYMP, UNC93B1, VAMP5, VAMP8, VASP, VIM, VKORC1, XKR8, YY2, ZDHHC12, ZDHHC18, ZNF217, ZNF600

Column: Table_1.xlsx-Table_S1-TCGA_gene_list
Caption: 0.6, p < 0.05, and REMBRANDT (Pearson R > 0.6, p < 0.05) datasets (**Supplementary Table S1**)  Click here for additional data file
Genes (353): ACTB, ACTN4, ACTR3, ADAM9, ADGRE2, ADPGK, ADPRH, ADPRS, AGTRAP, AK2, AKIRIN1, ALOX5AP, ANXA5, APOBEC3C, APOBEC3G, ARAP3, ARHGDIB, ARSD, B3GNT5, BCL10, BCL2L12, BZW1, C1RL, CABP4, CALR, CANT1, CAP1, CAPG, CAPZA1, CASP1, CASP4, CASP6, CASP8, CAST, CCDC125, CCNYL1, CD151, CD276, CD300A, CD300C, CD44, CDC42, CDK2, CEP89, CEPT1, CHPF2, CHST14, CLIC1, CLIC4, CMTM3, CMTM6, CNN3, COLGALT1, CRLF3, CROT, CTNNA1, CTTNBP2NL, CXCL16, CYFIP1, CYREN, DAP, DCLRE1B, DCTD, DDB2, DDOST, DDX20, DHDDS, DNAAF5, DOK3, DPAGT1, DPY19L1, DPYD, DTX3L, EDEM2, EFEMP2, ELF4, EMP3, ERGIC1, ERI1, ERMAP, ETV6, EVA1C, FAAP24, FAM111A, FAM20C, FBXO17, FCHSD1, FEM1C, FHL3, FKBP9, FLII, FLNA, FNDC3B, FPGT, FRMD8, FUCA2, FZD5, GAL3ST4, GALM, GALNT2, GIMAP2, GJC1, GLA, GLB1, GLMP, GNAI3, GNG12, GNG5, GPR65, GRWD1, GSAP, GSTK1, GUSB, HAT1, HDAC1, HDAC3, HFE, HPS3, HRH1, HS2ST1, HSD3B7, HYCC1, ICMT, IFI16, IFNGR2, IFT56, IKBIP, IL10RB, IL13RA1, IQGAP1, IRAK4, ITPKC, ITPRIPL1, KCNE3, KDELR1, KDELR2, KTI12, LAP3, LAPTM5, LAT2, LCP2, LDHA, LHFPL2, LITAF, LOXL3, LPAR6, LRRC41, LRRC42, LYN, MAP7D3, MBD2, MCUB, MED8, MGAT4B, MGME1, MOB1A, MOV10, MR1, MRC2, MRM2, MSN, MUL1, MYCBP, MYD88, NADK, NAGA, NANP, NCF1, NCSTN, NDC1, NECAP2, NEDD1, NEK6, NEMP2, NMI, NMNAT1, NRAS, NRDC, NSUN4, NUCB1, NUDT19, NUP54, NUP62, OSMR, PAFAH2, PALLD, PARP9, PDIA4, PDIA6, PDPN, PEPD, PFN1, PGAP6, PGM2, PHACTR4, PHC2, PHTF1, PIGG, PIGT, PKN2, PLEKHF2, PLEKHG2, PLIN3, PLSCR1, POFUT1, POGLUT3, POMGNT1, PRICKLE3, PRKD2, PRMT6, PROSER3, PSMB2, PSMC2, PSMC4, PSRC1, PTBP1, PTGFRN, PTGS1, PTP4A2, PTPN12, PTPN2, PTPN7, PYGL, QNG1, RAB42, RAB8A, RAD54B, RAP1A, RAP2B, RBMS1, REEP4, RER1, RFC2, RGS19, RIOK3, RIPK1, RIT1, RNF135, RNF19B, RNPEP, RPAP2, RPF1, RPN2, RPS6KA1, RRAGC, RUBCNL, RUNX1, S100A11, S100PBP, SAMD9L, SASH3, SCMH1, SDF4, SEC61A1, SELENON, SERBP1, SERPINB8, SF3A3, SH2D4A, SH3GLB1, SH3PXD2B, SHISA5, SHKBP1, SIGLEC9, SLC16A3, SLC2A10, SLC2A9, SLC30A5, SLC30A7, SLC35A4, SLC35D1, SLC39A1, SLC43A3, SLC66A1, SLC7A7, SMC4, SNRNP40, SOAT1, SP100, SP140L, SPATA6, SPATS2L, SPPL2A, SQOR, SRSF10, STAT3, STEAP3, STK40, SWAP70, SYDE1, SZRD1, SZT2, TAF12, TAGLN2, TBC1D1, TCTN1, TEX261, TGFB1, TGIF1, TICAM2, TM9SF1, TMBIM1, TMED10, TMED5, TMED9, TMEM140, TMEM154, TMEM185B, TMEM248, TMEM50A, TMEM51, TMEM69, TNC, TNFRSF12A, TNFRSF19, TNFRSF1A, TPST1, TRIM38, TRIM5, TRIP10, TRIP6, TTC4, TTF2, TXLNA, TXNDC12, UNC93B1, USP1, VASP, VIM, VRK3, WDR1, WDR77, WEE1, XKR8, XRN2, YIPF1, YTHDF2, ZDHHC12, ZDHHC18, ZFP36L2, ZMPSTE24, ZMYM1, ZNF217, ZNF28, ZNF416, ZNF436, ZNF45, ZNF613, ZNF765, ZNF816, ZNRF2, ZSCAN22, ZYX

Column: Table_1.xlsx-Table_S1-GSE16011_gene_list
Caption: 0.6, p < 0.05, and REMBRANDT (Pearson R > 0.6, p < 0.05) datasets (**Supplementary Table S1**)  Click here for additional data file
Genes (349): ABCC3, ABHD15, ACAA2, ACOT9, ACSS3, ACTN1, ADAM12, ADAM9, ADAP2, ADGRE2, ADM, ADORA3, ADPRH, ADPRS, ADSS1, AEBP1, AGTRAP, AIF1, AK2, ALOX5, ALOX5AP, AMPD3, ANG, ANO6, ANXA1, ANXA2, ANXA5, AP1S2, APOBEC3G, APOL6, ARAP3, ARHGAP15, ARHGAP18, ARHGAP30, ARHGAP45, ARHGAP9, ARHGDIB, ARPC1B, ARPC2, ARPC3, ARSD, ARSJ, ATL3, ATRAID, B3GNT5, BACE2, BATF3, BCAT1, BCL2A1, BCL3, BHLHE40, BLVRB, BRI3, BST2, BZW1, C1QB, C1QC, C1R, C1RL, C1S, C1orf162, C1orf54, C3, C3AR1, C5AR1, CA12, CALHM6, CALU, CAP1, CAPG, CAPZA1, CARD16, CARD19, CASP1, CASP4, CASP6, CASP7, CASP8, CAST, CAV1, CBR1, CC2D1B, CCL2, CCR1, CCR5, CD109, CD14, CD151, CD163, CD164, CD300A, CD302, CD37, CD44, CD53, CD58, CD63, CD86, CD99, CEBPB, CEBPD, CEBPG, CEP112, CEP89, CERS2, CFI, CHI3L1, CHI3L2, CHPF2, CHRNA9, CHST2, CHSY1, CIB1, CIMAP3, CLEC18A, CLEC5A, CLEC7A, CLIC1, CMTM6, CNN3, COL5A2, COLGALT1, CPVL, CRYZ, CSTA, CTBS, CTNNA1, CTSA, CTSB, CTSC, CTSL, CTSS, CXCL10, CXCL16, CXCR4, CYBB, CYBRD1, CYTIP, DAP, DCTD, DDB2, DDOST, DDX60L, DEDD2, DEF6, DENND2D, DEPP1, DHRS3, DIRAS3, DNAJC10, DNAJC2, DNALI1, DNMT3A, DOCK2, DOCK8, DOK1, DOK3, DPH3, DPY19L1, DPYD, DR1, DSE, DTX3L, DYNLT3, EFEMP1, EFEMP2, ELF4, ELK3, ELOVL1, EMILIN1, EMP1, EMP3, EPCIP, EPSTI1, ERI1, ETV6, EVA1C, EVI2B, F3, FABP5, FAH, FAM114A1, FAM181A, FAM20C, FBP1, FCER1G, FCGR2A, FCGR2B, FCGR2C, FCGR3B, FEM1C, FERMT3, FGG, FKBP5, FKBP9, FLII, FLNA, FLNC, FNDC3B, FOSL2, FPGT, FPR1, FSTL1, FTL, FUCA2, FYCO1, FZD1, FZD5, FZD7, G0S2, GADD45A, GAL3ST4, GALM, GALNT2, GBE1, GBP1, GBP2, GBP3, GCA, GCLM, GEM, GIMAP2, GLA, GLB1, GLIPR1, GLIS3, GLMP, GLRX, GMFG, GMPPA, GNA15, GNAI3, GNG12, GNG5, GNL2, GNS, GPN2, GPNMB, GPR65, GPR84, GPX1, GPX7, GPX8, GSDMD, GSTK1, GUSB, H2BC12, H2BC12L, HAMP, HAS2, HAVCR2, HCK, HCLS1, HCST, HDAC1, HEBP1, HEBP2, HERC5, HEXB, HFE, HK2, HLA-A, HLA-B, HLA-C, HLA-DMA, HLA-DMB, HLA-E, HLA-G, HMGCL, HMOX1, HRH1, HS2ST1, HSD3B7, HSPA5, HSPA6, HSPB1, IBSP, ICAM3, ICMT, IER3, IFI30, IFIH1, IFNGR2, IGF2BP3, IGFBP2, IGFBP3, IKBIP, IL10RA, IL13RA1, IMPA2, IMPACT, IQGAP1, IRAK1, IRAK2, IRAK4, IRF1, ISG20, ITGA5, ITGAM, ITGB2, ITPKC, ITPRIP, JUN, KCNE4, KDELR2, KHNYN, KLF6, KYNU, LAIR1, LAMB1, LAMB2, LAMC1, LAMTOR5, LAP3, LAPTM5, LAT2, LATS2, LCP2, LDHA, LGALS1, LGALS3, LGALS3BP, LGALS8, LGALS9, LHFPL2, LIF, LILRB1, LILRB4, LIMS1, LITAF, LOX, LOXL1, LOXL3, LPAR6, LRRC42, MCUB, MILR1, NIBAN1, P3H1, P3H2, PCED1B, POGLUT3, QNG1, RUBCNL, SPIDR, TCIM, TENT5A, THEMIS2, TMEM248

Column: Table_1.xlsx-Table_S1-REMBRANDT_gene_list
Caption: 0.6, p < 0.05, and REMBRANDT (Pearson R > 0.6, p < 0.05) datasets (**Supplementary Table S1**)  Click here for additional data file
Genes (354): ABCC3, ACTN1, ADAM12, ADAM9, ADGRE2, ADM, AEBP1, AK2, ALOX5AP, ANGPT2, ANXA1, ANXA2, ANXA5, APOBEC3G, ARHGDIB, ARPC1B, ARPC3, ARPC5, ASL, BACE2, BCL2A1, BST2, BTN2A2, C1QA, C1QB, C1R, C1S, C3, CALU, CAP1, CAPG, CAPZA1, CASP1, CASP4, CASP6, CAST, CAVIN1, CD14, CD151, CD163, CD164, CD300A, CD44, CD53, CD58, CD63, CEBPB, CEBPD, CEBPG, CFI, CHI3L1, CHI3L2, CHSY1, CLEC2B, CLIC1, CMTM6, COL1A1, COL1A2, COL3A1, COL4A1, COL4A2, COL6A2, COLGALT1, CPVL, CRYZ, CSTA, CTNNA1, CTSA, CTSB, CTSC, CTSL, CTSS, CXCR4, CYBA, DDB2, DDOST, DERL2, DIRAS3, DNAJB1, DOK1, DPY19L1, DPYD, EDEM2, EFEMP2, EHD4, ELAVL1, EMILIN1, EMP1, EMP3, ENTPD1, ESYT1, ETF1, FAM111A, FAM114A1, FCER1G, FCGR2A, FCGR2C, FCGR3B, FEM1C, FKBP15, FKBP9, FLII, FLNA, FN1, FPGT, FSTL1, GADD45A, GALNT2, GBE1, GBP1, GBP2, GLA, GLB1, GLRX, GMFG, GNG12, GNG5, GPR65, GPX1, GPX7, GRN, GSAP, GSTK1, GUSB, GYS1, HCLS1, HDAC1, HEBP2, HEXA, HEXB, HK2, HLA-A, HLA-B, HLA-C, HLA-DMA, HLA-DRA, HLA-DRB4, HLA-F, HLA-G, HMGCL, HMOX1, HRH1, HS2ST1, HSPA5, HSPA6, IFI30, IFNGR2, IGF2BP3, IGFBP2, IGFBP3, IL10RB, IL13RA1, IQGAP1, IRAK1, IRF1, IRF3, ISG20, ITGA5, ITGB1, ITGB2, KDELR2, KHNYN, KIAA0040, LAMB1, LAMB2, LAMC1, LAP3, LAPTM5, LCP2, LDHA, LGALS1, LGALS3, LGALS3BP, LHFPL2, LMAN2, LMNA, LOX, LOXL1, LPAR6, LRRFIP1, LSP1, LY96, LYN, MAN2B1, MBD2, MFSD1, MGAT1, MOB1A, MR1, MSN, MUL1, MVP, MYCBP, MYD88, MYDGF, MYH9, MYL12A, MYL6, MYO1F, MYOF, NAGA, NAMPT, NCF2, NIBAN1, NMI, NNMT, NPC2, NTAN1, NUP62, OLFML3, ORMDL2, OSBPL3, OSMR, P4HB, PDCD6IP, PDIA3, PDIA4, PDIA5, PDLIM1, PDPN, PFN1, PHC2, PIGT, PLAT, PLAU, PLAUR, PLBD1, PLIN2, PLIN3, PLK3, PLOD1, PLOD2, PLOD3, PLP2, PLSCR1, PMM2, POP4, POSTN, PPIB, PRKD2, PROS1, PRSS23, PSMA5, PSMB8, PSMB9, PSMC4, PSRC1, PTPN12, PTX3, PYGL, RAB27A, RAB32, RAP2B, RBM47, RBMS1, RCAN1, RER1, REXO2, RGS19, RIPK1, RNASE2, RNASE4, RNASE6, RPN2, RRAS, RTCA, S100A10, S100A11, S100A4, S100A6, S100A8, SAT1, SDF4, SEC24D, SEC61A1, SERPINA1, SERPINA3, SERPINB1, SERPINE1, SERPING1, SERPINH1, SH2B3, SHC1, SLA, SLC10A3, SLC11A1, SLC16A3, SLC25A24, SLC2A4RG, SLC31A1, SLC38A6, SLC39A1, SLC4A2, SLC75A1, SLC7A7, SMS, SOCS3, SP100, SP140L, SPATS2L, SPP1, SQOR, SRPX2, STAB1, STAT3, STEAP3, SWAP70, SYNPO, TAGLN2, TCIM, TCIRG1, TGFBI, TGIF1, TIMP1, TIMP2, TLR1, TLR2, TMBIM1, TMED9, TMEM147, TMEM248, TMSB10, TNC, TNFAIP3, TNFAIP6, TNFAIP8, TNFRSF12A, TNFRSF1A, TNIP1, TPST1, TRADD, TRAM1, TRIP6, TSPO, TTF2, TUBB6, TXLNA, TYMP, TYROBP, UPP1, VAMP5, VAMP8, VEGFA, VIM, VKORC1, VSIG4, WDR1, WIPI1, YBX3, YIPF1, ZMYM6, ZNF217, ZNF468, ZYX
